Paper: PMC7456392
Gene lists read by software from the paper's tables and supplementary files (Rummagene). Names were converted to human gene symbols, whatever the organism studied; row order is not kept.

Column: 40478_2020_1027_MOESM1_ESM.xlsx-Table_S2_SNV_data-Unnamed_5
Caption: Additional file 1: Tables S1–S6
Genes (5): FGFR1 NF1 PIK3CA PIK3R1 PTPN11
